Paper: PMC6527683 (part 7 of 12)
Gene lists read by software from the paper's tables and supplementary files (Rummagene). Names were converted to human gene symbols, whatever the organism studied; row order is not kept.

Column: 41467_2019_9773_MOESM26_ESM.xlsx-Supplementary_Dataset_23-Supplementary_Dataset_23_Predicted_regulatory_effects_of_genes_NR_Monocytes_r2_0_5
Caption: Supplementary data 23
Genes (1667): SLC2A9, H3-5, LMCD1, POLR2B, AUTS2, CEACAM4, PSTPIP1, BTBD3, TAS2R9, ZNF331, TMTC1, ABCA1, SEMA3A, USH2A, CCN6, ARHGEF10, SAMD8, PMAIP1, CDH2, SLC7A1, HRH2, ZNF703, HS6ST1, PDGFC, VSTM2L, IGSF11, SYNDIG1, ZNF100, F13A1, ERV3-1, SMC5, TSPYL5, MDGA2, DCC, LIPT1, ACTG2, GDAP1, ERN2, RAD9B, FOXA2, ELF3, ST6GAL2, TCF12, ZNF678, ENPP6, CACNA1E, TIMP3, DNAJC12, CNTN2, WDR25, HAO1, LYZL1, TTLL3, AP4M1, TNNI3K, ZNF451, SLC22A1, FAM107B, MC4R, NEK3, SMIM21, TTC27, PPIC, AEBP2, RSPO2, MOGAT1, ZKSCAN1, ALKAL2, BEND6, KAT6B, CNOT11, SMOC1, UNC5D, LHFPL2, UTP18, PGLYRP1, SLC22A16, MBLAC1, PLD6, TLE1, NME1-NME2, MYO3A, HS3ST2, BDKRB2, HACL1, AQR, AGAP1, PRLHR, INMT, EIF3H, ACADM, GIT2, OSTN, PARVG, NTN1, LMLN, DISP1, DLGAP1, ZFAND2A, TUBGCP3, ADAMTS20, OTOG, FBN2, HSPA14, SPATA31D1, MSI2, CLDN5, OSBPL10, ANKS1B, PLCB4, FSHR, CCND1, CHP2, TAF6, WWC1, GJA1, RPA2, SRGAP3, CHMP2B, PGM1, RAB23, ITGB5, LAMTOR3, MEX3B, HDAC9, LHX4, SNX29, ZNF718, NEK6, NCKAP5, FLT4, MCC, C3orf49, CCL11, SLC17A5, CAPN2, MKLN1, MAPRE3, DIPK2A, FLRT2, BAMBI, CLIC5, SIRT1, TIAM1, SFRP1, ZNF385B, TNPO1, ZC3HC1, TSPAN5, RND1, LAMA3, SUN1, SORL1, ST3GAL1, HS3ST3B1, XKR8, TMSB10, TBL1XR1, XRCC2, VPS41, TMEM74, CEP41, LDAF1, ACTR3B, CNTNAP3, PRDM5, XDH, PDLIM5, TM4SF4, URGCP, TMEM169, NEBL, TWF1, SP3, LHX2, ANK1, PARN, SV2B, CASP12, TMEM68, GPER1, MMP11, KLF11, SENP1, KSR1, LRRC8B, ANKRD36, CELF4, TSNARE1, KLF9, RXFP2, PRDM2, SAFB2, CAMK1G, CTTNBP2, PSD3, ATP7B, MYO5C, PRR4, CRACR2A, LRBA, GPCPD1, INHBA, PUS7L, LTA4H, COL19A1, INSC, SAMD9, SHANK2, PEAK1, TMEM86A, ADAP1, NECTIN3, HSPB3, ZNF85, CHD8, RPUSD3, COQ2, UQCRFS1, DRC9, MEF2A, PARD3B, MROH5, ANXA2R, CCDC141, SLC22A23, TGFBI, OR13C4, TMTC2, GRIP1, MSRB3, KLHL2, KATNAL2, MAD2L1, CD180, ZNF280D, PGBD2, CAV1, PARVB, MRPL19, CIMIP1, ARL4A, WSB1, NALF1, EVC2, NOS1, YIPF7, MAP2K3, HEY1, SLC26A4, RPRD1B, IGFBP3, FGF12, NME2, TRAPPC14, ATG4B, NIPSNAP3A, RP1, MRTFA, SFXN4, ADAM20, SCFD2, ZNF804A, SIPA1L2, LRFN2, ATAD2, AAK1, MINDY3, ANKH, ZBTB43, SULF1, STON1-GTF2A1L, ARHGAP10, RAPGEF2, TEX10, SPATA31E1, ADGRA3, CBLL1, PRTG, FZD1, ERAP2, FBXO28, DNAJB14, SLC22A3, EPB41L3, TRIM35, UQCRC2, MUCL1, CCDC184, GRHL2, STK25, ALK, TBC1D22A, RNF144B, CACNA2D3, WARS1, LECT2, FPGT, SLC25A47, CDCA7, STAC, ART5, TCF4, LRAT, SUV39H2, LYG2, TRPC1, FNDC3A, GRHL1, PRDM6, BTC, GRM8, KIAA1586, PXDC1, NPM1, MGARP, AJAP1, ANXA1, PDE1A, RAPGEF5, MYO3B, ZBTB35, LXN, RTN4, HNRNPLL, FXN, HSD17B3, APMAP, CCDC61, PAK1, SGPP1, EMC2, MPRIP, ACKR3, CTTN, FCHO2, RNPEP, SERINC1, NOVA1, PPP2R2B, MYBPC1, TES, MC5R, ADCY9, OGFRL1, DIAPH3, TRPM6, CYP7B1, GAP43, IMMP2L, POLR1F, CHST11, DAP, ATIC, DNPEP, QPCTL, ZBTB26, ACP7, DPYD, ELP1, RSPO1, NRP1, MLXIPL, MAP10, RAB18, TFAP2C, DENND4C, ZNF273, ADGRB3, SYNJ2BP, MBL2, MRPS27, HSD17B7, CDO1, PLAC8, AFF3, RRM2, ANKRD1, KSR2, ADAMTS1, MPV17L, TNIK, UBE3C, MAFB, CHFR, ADRA2A, POLR2M, CPA6, WT1, PLXNA2, ATP2B2, COMMD6, PMP2, MAP1B, OR52R1, UTP6, CNPY4, PAPOLA, SLC30A1, CDNF, FRAS1, LAMTOR4, GCLM, GPT2, ZNF732, NKX6-1, DCLK2, CEACAM3, CRISPLD1, GLCCI1, FIP1L1, CDH18, FGD4, RHOB, PTCH1, ANKRD33B, CACNB3, AKAP12, IRX6, CDH6, TMED7-TICAM2, TP53BP2, PTPRM, PRKACB, CTNNA3, UNC5CL, POT1, PPFIA1, TENM4, DKK2, C11orf58, BUD23, SPDYE3, STX6, TSPAN3, SNX5, KCTD12, PARD3, STMN4, RUNX1, SLC6A11, TCF7L1, DNAAF5, IFI6, IGFL3, OR51F1, OR13F1, ZFAT, AMER3, CCDC190, POP4, OR2Y1, SLC5A11, PRMT8, DAB1, FLCN, ETS1, OTULINL, CMIP, SEMA3D, SLC45A3, C9orf40, ALX4, MRPS24, CELSR1, MB21D2, MRPL15, GRHPR, GRIN3A, NBAS, NRSN2, DIPK1C, DPYSL5, C2orf92, KIAA1958, PDGFD, SLC4A3, DAD1, RARB, CEMIP2, BTG3, COX19, L3MBTL2, RORB, STRBP, SDC3, GPC1, ADCY6, TMEM272, PLPP4, TRAM1L1, WNT3A, DCD, ZCCHC3, CHCHD10, NETO2, EIF5B, SMAD6, NR2F2, SNX19, SOBP, EMSY, STAG3, ZNF366, CSGALNACT1, BTF3, LTBP1, MAT2B, SYNM, BPTF, SRSF11, GUCA1A, SMIM15, PDE10A, KIAA1328, ANXA10, FERD3L, KDM2B, ANXA11, SLC31A1, CHD1L, MYL12A, CLNK, CCDC38, GPR176, XXYLT1, C16orf82, HNMT, PLCG2, DDR2, NVL, ROR1, TLX3, LAPTM5, PCDH17, YTHDF3, UBE3D, TBC1D4, SLFN13, TMEM178B, PRDM7, RPL26, ZNRF2, ZNF385D, RSL24D1, MRGPRX2, CYRIA, PCDH9, PRELID2, TBXT, AK9, ADAMTS2, ART1, ZNF429, ADGRG6, SOX6, NEK5, CRNKL1, EFCAB7, LMNTD1, DNAJC30, RASEF, PLPPR1, MOCS1, SOWAHC, TIGD4, MSTN, GFRA1, NPBWR1, TPH2, CDH20, TTC23, PREX2, SNTN, KIAA1217, EXOC4, NME1, SLC36A2, PDSS2, RFXAP, STX1A, CD109, HECW1, PLA2G4E, LRRC32, CHL1, GRAMD4, NRG2, COX7B2, TAFA3, INTS6, CNIH4, SYNE2, IL20RB, ALG11, NRG3, SLC36A1, SYN3, PDGFRA, AGBL5, FAXC, RMDN2, PRIM2, NDST3, SNIP1, CHRNA6, MC3R, STMN2, C6orf118, CNIH3, TFAP2B, ARHGAP24, NPVF, DPP6, AICDA, COL2A1, IGLL1, RDH13, ZCCHC7, SGPP2, EPHA7, INPP5A, SLC35B4, SIGLEC15, PTPRD, DUSP14, MTFR1, RASSF6, EIPR1, CPA3, REST, CEP112, VIM, NR3C2, SH2D4B, STX18, FMN2, PTPN7, TMEM18, FAM135B, FAM204A, FMNL2, TSG101, AKR1B1, OPN5, GYPA, CAPN8, MRGPRG, MAST4, SC5D, UTP14C, FBXL17, OTOS, COL6A3, POMP, DTNA, TDRD5, ROCK2, MTRR, TYW3, MAGI2, DYNC2I1, TAS2R7, DRC2, HACE1, CKAP4, PPDPFL, SNRK, THAP1, CCBE1, GNAL, URGCP-MRPS24, PODXL, ASAP1, SSTR4, PDE7A, SORCS3, BMP7, ARFIP1, RGSL1, AREG, TMEM184B, OSBPL3, COLGALT2, KRAS, DCP2, CYP2W1, REG3G, WNT1, SLC10A2, PDCL, DUSP19, NNT, TPGS2, ZNF3, TMEM131, NSG2, SYNJ2BP-COX16, LMBRD1, WNT2, PLEKHG7, HTR7, MRPS28, PTBP3, LGR6, FBXO8, IRX5, ITGB3BP, LRCH3, MTHFD1L, NT5C1B-RDH14, FOXD3, FIG4, TMEM38B, PASD1, TESPA1, SNX18, IGFL4, LSAMP, TRDMT1, UTP25, LRRC40, PUM2, MCU, CIROZ, UTP11, MOB3B, ZHX1, POU3F1, ADPRHL1, ANXA3, STK17A, FSTL4, ZNF770, CKAP2, LRP12, POFUT3, KCNIP3, ICA1, LCORL, PLEKHG1, RANGAP1, PLEKHM3, NDUFAF2, RAI14, SLC39A11, SH3BP4, CDH4, STC1, KIT, FBXO24, REP15, KLF4, OR52W1, MAPKAP1, ARHGEF4, SEMA3E, RSU1, TTLL11, UPP1, CARTPT, PTGES, VPS39, PKD1L1, ACYP2, EPHB1, PIAS2, E2F3, SIX2, RABGAP1, GSDMC, CLDN12, SIX3, MGMT, DNAJA2, NIPA1, UEVLD, LACRT, KY, TRAP1, ZNF141, NIM1K, TNS3, KLF7, IYD, CDH23, OPRK1, AGTPBP1, TMEM154, TMEM121, EMP1, GLRX3, HAPSTR1, C11orf42, AP3D1, PTER, LRATD2, LTBP2, ZBBX, THSD1, PRR15, ERCC8, TCERG1L, GPAM, TAS2R43, SMYD2, SPOCK3, IGF1R, NUDT7, PTPRG, ADCY5, PITPNC1, SAFB, MYH13, TRERF1, ARC, GRXCR2, SLC8A1, TINCR, CHRNA7, CHLSN, MATN1, LPA, MKX, TFAP2A, METTL3, CAMK2D, PAX2, DNAH14, SERPINB9, IQCJ-SCHIP1, FAT3, ELMOD1, MBTD1, ZHX2, TANC2, DNTTIP2, NTM, SNX16, RARRES1, SPIC, DYM, ALX1, OSBPL5, MYO16, XRCC5, TAFA4, TCHP, TLE3, SPACA7, LYG1, FIGN, SNTG1, GABRB1, SMAD7, MAF, PLCB1, MAGI3, SH3BP5, CPXM2, CIDEA, METTL4, SLC44A5, LRRC7, ANKFN1, CHN2, SUSD1, SEL1L, ASB8, CAST, RASSF9, HK2, ARF1, SMIM19, RESF1, ASTN1, GAA, SFTPB, GABRG3, RPS3A, NANOS2, CNDP1, AGT, APOH, MBOAT1, C12orf75, GM2A, SFXN1, UBE2E1, POU6F2, MYL12B, ANK3, TFAM, ACE, ADGRB1, CDC42BPA, POMGNT2, PTAFR, NOL4, TOX4, RNF130, HMGCLL1, IRF2, NLGN1, UACA, SOHLH2, LILRB3, OTOGL, EMB, SYNRG, CDK14, LPAR1, RB1CC1, CPNE8, ACSS1, CSMD1, DYNLRB2, TUBB6, OR10AD1, C14orf132, CCDC185, TJP2, ALG10B, FBXO11, TRABD2B, GUCY2C, BLVRA, CACNA2D1, UTP20, RAD23B, IER3IP1, KIF21A, HACD2, FGF14, SLC35B3, SYNDIG1L, FHIT, RGL1, NAA38, TMEM267, LCA5, CDK5RAP2, CEACAM5, PAK4, FBXO46, ATP8A1, LMTK2, PRSS12, ZDHHC13, FAM163A, PTPRU, TAS2R46, HPD, FAM110B, KCNJ12, FPGT-TNNI3K, CHD6, GBA3, LDHAL6A, ZBTB20, DYNAP, ID2, AASS, GP6, ANKRA2, KHDRBS3, CLXN, EFNA5, FOXP4, DNAH3, ADGRF4, CDK18, GPC6, XYLT1, NAF1, GLI3, PRXL2A, MYOD1, GINS4, NUP35, ARL4C, EIF4E, ZNF641, GRTP1, SLC6A15, KIAA1755, FNDC3B, BCL9, PIK3C3, OTULIN, TMEM212, AFP, ZNF618, KCNF1, CA10, NRN1, MIS18BP1, MSANTD3, KCNJ3, TWIST2, ITGA9, SOX1, AKAP19, UBL3, CXCL14, C7orf33, PAIP1, PAQR3, GOLGA3, ORAI1, DRD5, RGS3, ESM1, ZAP70, GRM5, CD2AP, GEMIN5, TMEM132B, DCBLD1, OSBPL6, DAPP1, ERAP1, ALG6, TRIM4, GJD2, TET3, SPP2, COPS8, CTNNAL1, COPS6, SLC15A5, CDYL2, SH3BP5L, AXIN2, ALKAL1, MEAF6, MLLT3, UGCG, MAP4K4, PTCHD4, SERPINB6, GRB14, MORN3, HDAC7, TSGA10, NPIPA7, MAGEF1, CASZ1, SLC10A1, FILIP1, SLC22A2, GIPR, SKOR2, TEKT3, SLFN12L, PACRG, TAFA1, HMGCS1, NINJ1, EVA1A, NRG1, RGPD6, REV1, LILRB4, ACTL7B, BPNT2, TTI1, EYA3, SOX12, LRRC28, GABRA4, ATP8A2, ATF2, SETBP1, MYPOP, PEX2, KIAA1614, NYAP1, TCL1A, GJB5, MFSD1, COPRS, CHRNA10, OR2K2, ING5, SHISA9, CREBBP, BAZ1A, METTL14, ISM1, KCNK1, EPCAM, TFB1M, ST8SIA5, TAS2R8, PGPEP1L, MCPH1, TMBIM6, SAMD13, PPP1R12A, USP7, ZFPM2, TVP23C-CDRT4, FRMD4A, MXD4, LDLRAD4, GOLGA7, ROS1, AKR1C1, MICU1, ELF2, GALNT17, ANKRD13C, SLC60A1, NCR2, SIPA1L3, TBC1D8, XKR4, TOR1B, ARPP21, FGGY, PMEPA1, FHDC1, MTERF1, USP39, PRKAG2, NPR3, SERTM1, COL12A1, NPC2, RUNX2, CBLN4, CRB2, YIPF4, RAD51AP2, LRRC8C, SELENOP, ST8SIA3, AKAP1, TMEM120B, PLIN2, OR52A5, FARSB, DAPK1, TAAR8, PDZD2, TIMM17A, SLC36A4, MYEOV, AGFG2, TAS2R10, LCTL, CLSTN2, MCHR1, MEX3C, ARPC4-TTLL3, HDGFL1, THEMIS2, RIGI, RAB27B, CNGA4, RAB5A, SYNPO, CCDC70, CD96, SLFN14, CRHR2, CFAP144, SLC35D2, PPP1R8, GTPBP10, KIF4B, NBEA, BEGAIN, MGST2, PIK3C2B, WDR7, INTS10, GRIN2A, FGG, CALM2, POU1F1, KCNU1, GRID1, MDGA1, RGS9, STXBP6, ACO1, KHK, TENM2, OLA1, EFHB, ADAMTS3, PHACTR3, EBF3, MYLK, TAL2, PLA2G4F, CALB1, SMARCB1, PLK2, UBXN2B, DUSP29, RNMT, PCDH15, GRIA1, PLD1, TRPM3, PROX1, CLHC1, DHRS12, SLC5A8, TAS2R31, ZFHX4, STK32B, CYB561, GPR158, C7orf25, C1orf94, NOX3, CCL8, VRK1, TIAM2, C2orf68, RPP30, SLC24A2, TRIO, EIF2AK4, CCDC59, CAND1, BICD1, SLC6A9, ARF3, DESI2, UTS2B, ABCA12, DGUOK, B3GAT2, NECAP1, RALYL, CCDC39, CHN1, MYO5A, AKR1C2, TMEM117, C12orf76, CHRM2, GYG1, PRKD1, TMEM127, PHIP, GALNT18, SMOC2, PBX3, USP31, GAK, PRKCA, ADAMTS5, MCTP2, OPRM1, FOXN2, LHX8, RUFY1, LNX1, CHST15, NOCT, TPRA1, NFYA, GRXCR1, NMUR2, TUNAR, FABP5, HSDL2, CFAP61, LYSMD4, NXPH1, METTL6, ARL1, FSTL5, ANXA4, SLF2, TGM2, CTSL, SOX14, SMAP1, ADAMTS15, SUGCT, HTR1F, APOB, MIMS1, COX10, HNF4G, CPVL, SEMA6D, NUP205, DRC4, BSPRY, VPS29, ADAMTS17, VPS13B, KCNQ1, NOVA2, GCOM1, BMERB1, TARBP1, SYT4, CLEC6A, PTHLH, SPMIP11, C10orf105, CTXN3, DNAH8, WNT10B, LIN7A, HERC4, PKP2, RGS10, ELK3, NRSN1, SHISA3, ZFAND4, PRKCB, NIPSNAP3B, CNTNAP2, ANKLE2, SMPDL3B, ERC2, TSPAN14, MGST1, GJC3, VEPH1, RNF144A, CYFIP1, GIMD1, NCKAP5L, JPH1, ST7, ACTBL2, ONECUT2, WNT5A, BANF2, CTSC, CD82, ZSCAN32, TAF8, FREM3, C12orf56, RBFOX3, COX18, LHCGR, DNAJB6, HPCAL1, ANKRD28, TRPM1, GALNT2, TRPV4, KCTD8, OR52E2, COPB2, DNAH5, C6orf132, ZNF92, ANP32D, RCN1, TNC, TSC2, ANGPT1, FHIP1B, CREG2, TMPO, XPOT, PKHD1, B3GLCT, EIF3E, TNFSF13B, ARHGEF15, SNX24, HDAC4, ADAMTSL1, SMAD2, DEUP1, PRR23E, CLEC4E, FZD5, CHST9, GHITM, EP300, ADAMTS18, FLT1, NR4A2, GAD2, ATG3, SCAMP1, LY96, INPP4B, KRABD2, LHX5, UNC13C, TTC9, ASPRV1, ST18, CLDN20, ENPP1, STX12, DHX35, CCDC69, SIM1, ARB2A, SYT10, RESP18, MYOCD, TCP11L2, ID4, SOX17, C22orf23, SPTY2D1, THRB, NEDD4, PIK3R5, RELN, ELK4, CNOT4, CGREF1, GRK5, SMAD3, CUBN, CFAP69, NUCKS1, APBB3, DKK1, VRTN, HEPHL1, AKAIN1, MXD1, MICAL1, OTOL1, CEACAM7, FYN, EDAR, ABTB1, EPHA4, CCDC60, DDX60L, DCLK1, TECTA, BICC1, XKR6, ST8SIA6, SLIT2, DIS3L2, RCN2, KICS2, SPTLC3, CEACAM6, CDK6, CCDC40, DDX60, TMEM245, IFT54, NAV2, HMGN3, SYT14, MSH6, HS3ST4, NCAM1, PTPN5, FGF18, FKBP11, SYNPO2, KCNK12, YBX3, PTCHD3, SREK1, PLS1, DIP2C, COL27A1, TMEM266, NKAIN3, MSX2, ZNF117, G2E3, MED6, KCNMA1, MISFA, ZNF692, COX16, TCL1B, TXNDC9, OR4E2, PARP8, NUP98, NKX2-6, BABAM2, THBS2, NCKAP1, BAAT, KIAA0825, H1-7, SCNN1G, PLEKHA2, CD200, TMEM232, RBM19, PBX1, GYPE, PHEX, GAL3ST4, NKAIN2, CYS1, ADCY8, EIF4A3, PTCD2, FXYD6-FXYD2, DCN, UBE2V2, PSMB7, ZBTB34, WNK2, TUBE1, AZGP1, SGCD, UBE2E2, USP47, ACAP2, MRPS35, WDR31, HSF2, MSRA, PTPRT, OC90, NDUFAB1, EHD3, OCM2, SLC35F3, DEPDC1, SLC25A29, THSD4, NFU1, GRIK5, STX7, VSTM5, KIF2A, TNFRSF13B, BOK, PCSK1, CMKLR2, BRD10, SOX11, QKI, FARS2, NOA1, FBXL4, WWC2, RBFOX1, CNTNAP5, PLEKHF1, CAVIN3, PCLO, TP73, APPL2, CTSO, UBFD1, SDR42E1, VPS37D, COPS3, MOXD1, RC3H2, PAG1, EPB41L4B, INO80D, ZFYVE28, SEC24D, DOCK4, FER, CTBP2, DUSP26, CRYZ, IFT38, ODF4, PAX5, PDCD6IP, GRIK4, PCDH18, BEND4, BMP2, ANKRD17, AQP11, DDIT4L, HS1BP3, GNL2, CCDC91, BTBD2, SYNE1, TPK1, MYOM2, GYPB, ATL2, TAAR6, MRGPRX1, FEZF1, LRATD1, DUSP5, ZSWIM6, KCMF1, SLC14A1, RASGRP3, CCKBR, DLGAP2, FAM76A, CPQ, KAT2B, SLC24A5, ST6GALNAC5, CADPS, MKI67, MGLL, TNFRSF21, SALL3, PRKACG, CCL28, GAS7, LRP2, KLF12, GSG1L, GYPC, KCNS3, SEC31A, POU3F2, PLXNA4, NRP2, RGS17, HS3ST3A1, MCM7, DCTN5, ALB, VPS8, ZNF514, LYLDT1, TEAD1, ARHGAP17, PTPRZ1, GRIN2B, NLRC3, BTLA, SMNDC1, PLET1, CACNA1B, ELOVL7, SLCO3A1, FSIP2, BIRC6, C3AR1, ZSCAN21, IRF6, GLTP, NEK2, PPFIA2, UNCX, CAV2, TMEM229B, CYSLTR2, DTYMK, CPO, PPP1R21, IGSF21, DSCAML1, CD164

Column: 41467_2019_9773_MOESM6_ESM.xlsx-Supplementary_Dataset_3-Supplementary_Dataset_3_Predicted_regulatory_effects_of_genes_GW__CNS_r2_0_5
Caption: Supplementary data 3
Genes (467): ACTRT2, CD48, CD200R1, SDK1, IGSF23, TEC, ESRRA, ARL6IP4, CBLB, NAMPT, PSMC3, GATA3, THEMIS, MAPK1, CEP85L, GDPD3, MAP3K14, NPPA, KRABD3, FBXO48, ACAD10, CALCB, HAAO, LCK, TCF7, WWOX, DPH5, RBM17, MAST3, CD226, DDB2, SATB1, NR1H3, TBX21, PDE3B, CD58, S1PR1, TRMT112, POU5F1B, TSFM, NGRN, NLRC5, REL, THRA, CDHR3, ZNF365, PLEC, RILPL2, SLC6A16, SLAMF7, CLCN6, ZNF532, RAVER2, TSGA10IP, CSF2RB, FAM167B, UBE2D3, BCAS1, CD37, IQCB1, FCRL3, CENPO, ALDOA, PHLDB1, CUX2, PFDN4, CLEC2D, SPON1, VCL, LY86, PXT1, BCL9L, SLC9B1, IRF8, TEAD2, BACH2, LDLR, C3, CMC1, CD40, HOXA1, TENT4A, IQCJ-SCHIP1, BANP, KIAA1549, NSL1, DEXI, SLC25A19, CDK4, TMEM39A, FIMP1, MYO19, NCAPH2, SYF2, MMEL1, CAPSL, ZC3HAV1, TOP3B, GPR65, CD70, CLTC, NCOA5, EAF2, IKZF3, ADO, TOX2, ZC3HAV1L, LIMK2, LTBR, GSDMA, CTDSP2, EIF1AD, CD69, RASGRF1, LRRC34, RPL6, RPS6KB1, GNPDA1, EVI5, SLAMF6, ANP32B, NDFIP1, TREH, DIPK1A, FRMD6, IL12A, IL2RA, ABI3BP, CCNE2, MYNN, KPNB1, IL15RA, MADD, MTF2, NCOA1, SLC12A5, CKS1B, ETV7, NDNF, TYMP, EPPK1, ALDH2, LITAF, BCL6, VMP1, TNFRSF25, OLIG3, YPEL3, ZNF746, RAB3A, CYP2R1, EPS15L1, TNFRSF1A, PPP4C, SHC1, IRF5, GSDMB, TNFSF14, DLEU7, PTRH2, CD5, RPL24, GRB7, GFI1, CXXC4, FNDC1, IDE, OGFOD2, GRINA, THSD7B, PDE4C, IQGAP1, ENTHD1, TXK, POGLUT1, SLC2A4RG, PRM1, IL20RA, KEAP1, MANBA, ACTRT3, ZPBP2, DPY19L4, PRM2, SESN3, DOC2A, TMEM94, SPMIP7, MYC, RREB1, FLVCR2, GRAP2, CD80, RGS21, IL22RA2, DRAP1, RNFT1, FOSL1, PRDX5, FAM76B, FOXP1, TBC1D3G, CORO1A, PLXNC1, CTSH, TSEN54, EFCAB13, ARHGAP31, ZFP36L1, DYNLRB2, TM9SF2, PLAU, SMARCA4, LRRC31, EXTL2, CYP27B1, KLF2, JAK1, RCOR1, EOMES, DOK6, SNX32, ACTN1, CHRNA9, SPEF2, MECOM, AFF1, LBH, CXCR4, SLC9B2, METTL1, KMT5A, FUCA2, MRPS7, ANAPC1, KIF21B, HHEX, ZFP36L2, ALCAM, STK38, PSMA1, HBS1L, CXCR5, RBM43, ETS1, KCNK10, DDX6, ARHGAP27, SPATC1, SOX8, KCNH8, ATXN1, FCRL2, TRIM71, MAF, SP110, PTPN11, INSC, KLHDC7B, AVIL, FCRL4, KCTD13, EIF3B, CD28, ZNHIT3, ATXN2, TMEM87B, TTC34, IL7R, RGS14, NPEPPS, CACNA1S, ASF1A, SP140, RND3, IFI30, PITPNM2, PPM1F, GALC, GRB2, CLEC16A, ZNF438, FCRL1, TRAFD1, BAD, MXD3, KCP, CCR4, LENEP, INAVA, CIMAP1B, SART1, DHRS11, SYDE2, MALT1, BRAP, MRM1, VEGFB, CD86, SCNN1A, LRRC3C, CLYBL, NAA25, C4orf36, UBASH3B, BANF1, DKKL1, DARS1, MYB, SPRY4, MERTK, LRRIQ4, TUBD1, EFEMP2, PRR5L, GOLGB1, CALR3, HSD17B4, KASH5, C1orf52, GGNBP2, TIMMDC1, JAZF1, SANBR, IMPG2, MPV17L2, PHEX, PBXIP1, ITSN2, TRAF3, TAGAP, PARP10, AMN, BCL10, ZBTB8B, MYBPC3, VANGL2, MAPK3, RMI2, TRIB2, ZBTB7B, MCM9, CAMK2G, ALPK2, MIF4GD, PVR, ZGPAT, SLAMF1, PHETA1, CD6, TBKBP1, PIGW, RHOH, KIF11, CST6, SRSF3, SPI1, CATSPERZ, TGFBR3, NPPB, ZMIZ1, SLC30A7, CISD2, HECTD4, C11orf68, RPS6KA4, ERG, S1PR5, GNG2, CAVIN1, CARD11, TET2, SOCS1, AGAP2, INTS8, YPEL1, PTPRK, UPK2, ESPN, ILDR1, PYGO2, SBNO1, CACNA1I, RSPH3, EEF1AKMT3, MTRFR, DDAH1, FLAD1, GGA3, GLB1, NCF4, LEF1, PPA2, NDUFAF6, PTGER4, EXOC6, ABCB9, TAF3, NANS, RGS1, TP53INP1, SH2B3, TLCD3B, SPRED2, TRIM14, TNP2, IKZF1, IFITM3, CTLA4, ADCY3, AHI1, RAPSN, RAD51B, RASA2, CD5L, DAB2, ITGB3, ARHGEF25, BATF, RPL5, CHST12, OS9, STAT3, ELMO1, SLC34A1, CDK2AP1, TNIP3, VDAC1, PKIA, CCDC88B, TBX6, FAM184A, PRXL2B, KCTD20, BSDC1, PLCB3, TRPM4, TNFRSF14, ZBTB38, ACP2, PIK3R2, MPHOSPH9, RUNX3, VCAM1, ORMDL3, PHGDH, CYP24A1, JADE2, TNFAIP8, LPP, PDE4A, SENP7, PTRHD1, PLEK, BATF3, LMAN2, PUS10, ZNF697, COPB1, NR1D1, LCLAT1, ZBTB11, B4GALNT1, RRAS2, SAMD7, SYPL1, SCO2

Column: 41467_2019_9773_MOESM5_ESM.xlsx-Supplementary_Dataset_2-Supplementary_Dataset_2_Predicted_regulatory_effects_of_genes_GW_Bcells_r2_0_5
Caption: 1c shows a heat map representation of the PREs for all genes (n = **2**)  Supplementary data 2
Genes (467): TMED9, CHRNA9, NANS, EPS15L1, POU5F1B, SPI1, PRXL2B, CUX2, FAM184A, LENEP, SNX32, ARRDC2, EFEMP2, CD5, MTRFR, TNFAIP8, PPM1F, YPEL1, ZBTB8B, INAVA, BCL9L, GDPD3, GATA3, JADE2, AMN, MTF2, UBASH3B, PRDX5, RILPL2, PLCB3, DPY19L4, C1orf52, ABCB9, NCOA5, TOP3B, IL22RA2, NCAPH2, PPA2, KIF11, RPL6, LIMK2, ATXN1, KIAA1549, STAT3, KIF21B, RBM17, ENTHD1, ANAPC1, CXXC4, TAF3, ESRRA, PTPN11, ACP2, IFI30, BCAS1, C4orf36, TP53INP1, IL7R, RAD51B, IL2RA, CLEC2D, BATF, MLX, DYNLRB2, ADCY3, PLAU, ACTN1, BACH2, ZFP36L1, PHGDH, NPPA, GRB2, CD80, SLC30A7, CCNE2, MAPK3, RPL5, KCNK10, NDNF, FOXP1, RPL24, SYF2, INTS8, TEAD2, ALPK2, WWOX, GPR65, BCL6, DARS1, KCNH8, CCDC88B, TTC34, PVR, MADD, FCRL2, NDUFAF6, NSL1, ALDOA, KRT222, GRB7, CARD11, PYGO2, CD200R1, RRAS2, CLTC, IRF8, FAM167B, ATXN2, TEC, PHLDB1, ZC3HAV1, GRAP2, NDFIP1, ITSN2, DDX6, ZPBP2, PUS10, CLCN6, CDK4, TRIM71, PARP10, SYPL1, RGS1, KMT5A, THRA, SCRIB, METTL1, PTGER4, TBX21, RASA2, CISD2, KASH5, TBKBP1, SATB1, AGAP2, C11orf68, ACTRT3, MPV17L2, PLEC, NIPAL1, KPNB1, MPHOSPH9, AHI1, IQGAP1, OGFOD2, TNPO3, FCRL1, PDE4A, IDE, OS9, HECTD4, LRRIQ4, EIF1AD, LEF1, SLC25A19, TSFM, ARHGEF25, HHEX, CD37, THSD7B, RHOH, TUBD1, DDB2, SPRED2, TENT4A, KCP, EAF2, IFITM3, PBXIP1, INSC, GSDMB, LCLAT1, VEGFB, SMARCA4, ALCAM, SBNO1, LITAF, LTBR, EFCAB13, NAMPT, ANP32B, MAP3K14, SLAMF6, BRAP, CSF2RB, CTDSP2, ELMO1, TIMMDC1, TSEN54, SPRY4, RAB3A, AVIL, SLAMF7, TRIM14, ESPN, TRAFD1, VCL, THEMIS, TAGAP, BCL10, POGLUT1, TRMT112, SPMIP7, SENP7, CIMAP1B, DIPK1A, HAAO, CDK2AP1, LPP, GOLGB1, PSMA1, CD58, FOSL1, PTPRK, KRABD3, ILDR1, S1PR5, VANGL2, ACAD10, CD28, CD6, MYB, TNP2, ZC3HAV1L, TET2, ALDH2, MALT1, KLHDC7B, EEF1AKMT3, CLEC16A, MED24, MRPS7, ZNF697, GSDMA, NLRC5, MAF1, EXTL2, SOX8, CACNA1S, MECOM, CALCB, TCF7, SYDE2, FBXO48, B4GALNT1, BANF1, PLEK, CD40, SLC9B1, CACNA1I, CXCR5, DRAP1, GRINA, IQCJ-SCHIP1, GALC, MRM1, TXK, EXOC6, TNFRSF1A, SLC2A4RG, CDHR3, CAMK2G, ANKRD55, GFI1, ZGPAT, SCRN2, RSPH3, EVI5, CTLA4, CTSH, SOCS1, TLCD3B, SRSF3, EIF3B, KLF2, IQCB1, ZNF746, STK38, LRRC31, ZBTB7B, LBH, ETV7, IKZF1, FUCA2, TNFSF14, DHRS11, BATF3, SLC9B2, PDE4C, TM9SF2, PRM2, MMEL1, GNG2, HSD17B4, PHEX, ZNF365, SH2B3, CLTB, ZBTB38, IGSF23, PRR5L, CD69, KCTD20, BAD, PTRHD1, RPS6KA4, CAVIN1, SLAMF1, GNPDA1, NGRN, TYMP, TSGA10IP, EPPK1, FAM76B, YPEL3, MYNN, FNDC1, JAK1, CYP2R1, LCK, SART1, ZNF438, COPB1, DNM2, S1PR1, GLB1, TAF15, PPP4C, REL, ETS1, SLC34A1, PFDN4, VCAM1, SPEF2, TRAF3, PIGW, NR1D1, RNFT1, DDAH1, OLIG3, MAPK1, TMEM94, LY86, PIK3R2, CST6, ASF1A, FLVCR2, RPS6KB1, FCRL3, ERG, NPEPPS, VMP1, PKIA, CYP24A1, CYP27B1, TMEM87B, MXD3, CD5L, HBS1L, IL15RA, NPPB, DEXI, SPATC1, UBE2D3, MIF4GD, ZMIZ1, TBC1D3G, FIMP1, ZNF532, LDLR, C3, PTRH2, ZBTB11, LRRC34, PITPNM2, RAPH1, SP110, RREB1, RMI2, JAZF1, MYBPC3, CD48, RMND5B, AFF1, ZFP36L2, RASGRF1, PRM1, CMC1, SLC39A13, TRPM4, DOC2A, CKS1B, PXT1, NR1H3, KEAP1, PEX2, CPSF1, LMAN2, PHETA1, EOMES, MCM9, SLC12A5, LRRC3C, MERTK, SHC1, TMEM39A, TOX2, SANBR, CD86, ADO, RGS21, DAB2, TNIP3, DPH5, CHST12, PLXNC1, CXCR4, ZPLD1, UPK2, FLAD1, FCRL4, SPON1, TNFRSF25, PSMC3, MYO19, GGA3, DKKL1, IKZF3, RUNX3, BSDC1, IRF5, SDK1, IL12A, NCF4, MAST3, KCTD13, VDAC1, ARL6IP4, CBLB, GGNBP2, CATSPERZ, TNFRSF14, MANBA, RCOR1, DLEU7, ZNHIT3, SLC6A16, CCR4, CD70, NCOA1, DPAGT1, SCNN1A, ARHGAP31, IL20RA, SCO2, PDE3B, RGS14, FRMD6, CENPO, NAA25, CEP85L, CAPSL, ORMDL3, MAF, SESN3, SP140, TBX6
